Paper: PMC12267647
Source: Rummagene, which extracts columns of genes from supplementary tables. Genes are given as human symbols even where the study used another organism, and not in the table's order.

Column: 41598_2025_10759_MOESM2_ESM.xlsx-Supplement_Table_1-Unnamed_7; 41598_2025_10759_MOESM2_ESM.xlsx-Supplement_Table_4-Unnamed_1; 41598_2025_10759_MOESM2_ESM.xlsx-Supplement_Table_12-Unnamed_1; 41598_2025_10759_MOESM2_ESM.xlsx-Supplement_Table_14-Unnamed_7
Genes (73): CXCL5, CCL28, IL10RA, IL20RA, TNFSF12, IL10, IL2RB, CCL8, CD5, IL22RA1, CCL19, CCL2, CSF1, SULT1A1, TNF, CDCP1, IL5, CXCL9, IL4, IL6, IL12B, TNFRSF9, IL7, CXCL11, S100A12, CST5, IL10RB, IL2, CCL25, TNFSF11, CCL13, CXCL1, VEGFA, AXIN1, CCL11, CX3CL1, CXCL10, CCL4, FLT3LG, IL17C, NRTN, NTF3, ADA, TGFB1, IL17A, KITLG, CD274, FGF19, HGF, DNER, CCL23, MMP10, CCL7, CXCL6, TSLP, ARTN, SIRT2, MMP1, CD6, IL18, OSM, LIFR, LTA, CD40, CCL3, TNFRSF11B, SLAMF1, IL13, TNFSF14, TNFSF10, CCL20, LIF, CD244

Column: 41598_2025_10759_MOESM2_ESM.xlsx-Supplement_Table_6-Unnamed_5
Genes (68): AXIN1, IL22RA1, NTF3, LIF, IL10RB, IL17C, IL17A, CCL7, CD274, CD5, IL12B, IFNG, CCL4, MMP10, NGF, DNER, TNFSF11, CCL20, TNFSF10, CD40, CXCL1, IL6, IL4, CDCP1, IL10, TNFRSF9, CCL2, CXCL6, CX3CL1, CCL23, CCL8, SULT1A1, TNFRSF11B, IL2RB, ARTN, IL2, CD6, S100A12, IL7, ADA, CCL13, NRTN, CCL28, LTA, CSF1, CCL25, LIFR, IL18, CCL19, CXCL5, TGFA, FGF19, TNFSF14, TNF, CD244, CCL11, KITLG, OSM, TSLP, CXCL11, FLT3LG, SIRT2, TNFSF12, IL10RA, SLAMF1, CXCL10, HGF, CXCL9
